Paper: PMC6168144
Source: Rummagene, which extracts columns of genes from supplementary tables. Genes are given as human symbols even where the study used another organism, and not in the table's order.

Column: pone.0204265.s001.xlsx-Sheet1-Gene
Caption: The Pro-Seq ten-amplicon panel covers the regions described in **S1 Table**  Covered regions in the Pro-Seq ten-amplicon multiplexed PCR panel.All ten loci were multiplexed together in a single reaction.(XLSX)  Click here for additional data file
Genes (8): ALB, BRAF, COG5, EGFR, GNAS, KRAS, PIK3CA, TP53
